Paper: PMC12636388
Source: Rummagene, which extracts columns of genes from supplementary tables. Genes are given as human symbols even where the study used another organism, and not in the table's order.

Column: mmc3.xlsx-Table_S4-Gene_name
Genes (453): SPINK4 ABCA1 CCDC92B KIAA1958 FADS2 AQP5 ADGRF1 NDUFV2 DOC2B PLEKHH2 PPARGC1B SSTR1 FGFBP1 PCCA KCNAB2 MDK SLC6A4 CFAP300 RUNX3 FAM219A TOX WIPI1 HAPLN2 MEIS3 TDO2 ECM1 TVP23B CTSE LHX6 TMEM68 ANKDD1A GLRA2 GSTT2B PANX2 PAXX SLC16A3 SLC30A3 MYLK4 SPN GATA2 MUC1 SEMA4D WDR12 ARAP3 COL9A2 PODNL1 PCDH19 ZNF660 UNC5B LDHD CLBA1 CCDC78 MCAM SRSF8 EBF4 ETHE1 FBXW2 GGT6 RMDN1 NRIP3 PTGES3L DKK4 NFATC1 CCDC33 STOM ZBTB46 CDK1 ITGB5 MX1 LEMD1 CEACAM7 DCT SPINK5 BLNK MELTF L3MBTL1 ST6GALNAC1 COPS5 S100P GRK1 SPTSSB TGFB3 WBP2NL ENO2 ZBTB34 OLFM4 SLC38A3 CXCL1 SPAG7 FERMT2 PPP1R1B CCN6 GBP2 PRRC2B ZNF700 TUBA4B ITPKA GDPD3 KLHL35 SLAMF6 SGCE ART3 GSKIP WDR97 PRSS33 SEPTIN3 SLC43A1 CFAP68 DSG3 MUC6 PI3 SNX20 TUBA4A TUBB2A DPYSL3 GSPT2 ABLIM3 GMDS ACBD7 SELENBP1 MS4A8 CEACAM8 PTPDC1 ELP1 BICDL1 RUMY1 CHRM3 CLDND1 TMEM70 GLIS2 ITGA1 SLC22A11 IL1RN SRRM3 EPAS1 DSC3 CNFN RUFY3 CRIP2 C2CD4A SYT11 PIK3R1 APOBR PDCD4 FOXQ1 ADAMTS15 KLF9 ANO5 ALDOB TNFRSF11B RAB26 ODAM AP1M2 ALPK3 ASB6 USP28 CYP2S1 TDRD5 TACSTD2 C2orf66 NELFB MYO7A MSRB3 GAS7 ARFGEF1 ATP10B STEAP4 LYZ CLSTN2 SUGCT NES ZNF793 PIM3 AGXT GSTT2 MRPL15 MAFB ERN2 LINGO1 SH3RF3 SANBR ALDH1A3 KCNS3 CXCL11 CCDC187 DLX1 SRPK2 SLC29A4 LTK MAFF ROR2 HUNK DUSP15 IRF5 FBXO17 PLAAT3 S100A16 FOXA3 SEC24D A4GALT SCML2 MT3 ZBTB43 COL11A2 LCP1 ABHD14B SCEL INO80C DEFA6 UBE2E2 CACNA1H TIMP2 CPE ARPC1B TSPEAR CAPN6 ZNF440 ACRBP CDCA8 MBOAT2 KRT4 KLK4 PKP1 MYRIP FCMR DKK1 CHAF1B TPD52 CEP55 PLXND1 OTUD4 PGLS SHISA6 GZMB PMVK PTPRE TRPM6 GALNT8 BICD2 DAPP1 GJA5 TRA2A EVA1B SYTL5 EIF4G2 TRMT1 GJC1 PMM1 GTF2IRD1 APOD AMIGO2 UGCG RASSF8 SLC1A7 HTRA1 MTTP ATP6V1H CABLES1 SYT7 LBH NBN UGT2B7 CC2D1A SKA1 TRIM29 ARHGAP29 DRD2 LYPLA1 SLC35G2 PYGB PRTG AGT ETS1 ETFRF1 SYNGR3 LGALS1 CES3 HOXC13 DZIP1 CACNG8 STX1A PIGR PPP4R4 KDELR3 SRGAP2C GRIN1 MRPL41 GRB7 CA12 IGF2BP1 CA9 KIF14 FABP2 TEX30 CHRNA1 RPN2 PHLDA3 SRGAP2 STXBP5L CAVIN1 LAMC2 TAMM41 TNPO3 KBTBD12 GRAMD2A QSOX2 ULK4 ANXA2 FXYD6 TNS4 LPIN3 NAALADL1 SH3BP5 IL1A PLEKHG5 RC3H2 FBXW5 SLC2A6 RARRES1 ALDH3A1 BFSP1 SYNM REN FAM3D PKM URAD NAT16 MPP1 PLCXD1 HLA-DMB PCNT MT-ND5 BCAM IFIT1 C12orf75 EIF4E3 EBAG9 NOTUM PIK3IP1 IFITM3 NSA2 CEACAM6 PTPRN DUSP5 DAP FBLN2 PEAR1 PEPD RRS1 MYH7B CHN1 MYBPC1 MYO15B RBMS1 DLC1 IGF2 LYPD8 CELF2 ADH1C ENOSF1 ADGRG6 STRA6 CELSR1 RGS3 CABP1 LTBP3 KRT23 CHD9NB VGF CES1 CLDN12 VLDLR CLIP4 HLTF OLFML3 MYCL CD109 PFKP ERO1B PPP2R3B TMEM154 SLC16A2 XKR9 SRGAP2B ZNF575 CALU PLA2G2A PCDHB3 SPTBN5 TMEM64 IL36R MAOA IGSF22 PCDHB4 DDHD1 GLIS3 DBF4 ALDH8A1 PAPSS2 SAMD4A PGGHG PRSS56 IFT43 ECE1 TNNC2 KCTD21 KIAA0040 SMIM5 PCED1B TANC2 TSPOAP1 IL18 MAPK10 CDKN1C CAMKV GPC1 RTKN2 GPC3 IQCJ-SCHIP1 CTHRC1 SMIM17 DNM1 SLC10A5 VSIR ENTREP2 TRPM3 COX6B2 RBM33 L1CAM SRPK3 POU2AF1 TH PLAAT2 HAGH GAS2L1 CTSV KCTD14 DAB2 LPAR1 SFRP5 TNFRSF25 RASA3 CAMSAP1 NLRP1 SLK PDE4B MTREX REG4 DNAH2 NDEL1 CBR3 MRC2 TUBB2B

Column: mmc4.xlsx-Table_S5-Gene
Genes (126): CFAP300 TH CA12 A4GALT FCMR MEIS3 SLC1A7 DAP NDEL1 SPAG7 NES PLEKHH2 KCNS3 ODAM ETS1 TRPM6 ECM1 PPP4R4 ULK4 RUNX3 SRPK2 DSC3 LTBP3 TIMP2 ANXA2 CTHRC1 PMVK PCDHB4 MAFB IQCJ-SCHIP1 L1CAM COX6B2 FXYD6 PDCD4 USP28 SCEL KCTD21 TVP23B C2CD4A ANKDD1A SELENBP1 CTSE ETHE1 CLIP4 MYO15B KLF9 EBF4 CLDND1 SPINK5 GMDS TEX30 CCDC187 LHX6 PEPD ANO5 MELTF HLA-DMB MDK TRMT1 PLXND1 EVA1B CNFN ENO2 KIAA1958 BICDL1 LBH TUBA4B INO80C UGT2B7 DLC1 RGS3 DPYSL3 MBOAT2 CELSR1 PTGES3L DOC2B SLC10A5 PCDHB3 CALU GDPD3 STX1A CPE TUBB2B FAM3D GLIS2 MT-ND5 CEACAM7 ZNF660 TUBB2A NLRP1 COL11A2 SH3RF3 SLC30A3 KCNAB2 SKA1 SANBR CES3 VSIR CC2D1A ZNF575 SYNGR3 AP1M2 PI3 IL18 CXCL1 PAPSS2 CLBA1 URAD WDR97 EIF4E3 GPC1 TRIM29 COL9A2 PGLS SAMD4A SGCE PPP1R1B TNS4 CCDC78 UBE2E2 NRIP3 PPARGC1B SMIM5 CAPN6 CHD9NB IGSF22

Column: mmc5.xlsx-Table_S6-genes_black_AUC_Oxaliplatin_SN38
Genes (247): ACKR3 ZSWIM5 SPN VENTX MVB12B ANKRD40CL POF1B WDR72 FABP6 CLDN23 PAQR8 EVX2 RUNDC3B GEMIN8 HUNK MAFB PIWIL1 ANKRD61 BAIAP2L2 MTERF1 BCLAF3 VAV3 GRIK4 TMED6 CDH17 SH2D2A LY6G6D RPS6KA6 DEFA6 MAML3 EMILIN1 IGSF23 EPHX2 RBBP8NL HOXD8 ELN DAPK2 SPDYC LPCAT2 AKAP3 SSTR1 AGMAT ZNF311 PTCH1 FOXA3 SERPIND1 SGK2 MAT1A IHH TST SEMA3C NHLRC4 PITX2 ADGRD1 SMAD4 LRRC19 ARSD SLC2A9 UROC1 GUCY2C WNK4 MAP2K6 EPDR1 MYCL ABCB4 AMBP PLIN2 UGT2A3 CRB2 GSPT2 B3GALT9 GPR15LG BCL11B SLC22A3 FSTL4 SLC27A5 CEP41 RETREG1 PLEKHG4 CYP2B6 GAB1 SPINK1 CABP1 ANKS4B AOAH HAVCR1 CXCR3 SPATA25 HMGCS2 GTF2H2C SLC26A8 SELENOP ACP3 RHOU KCNJ2 TMT1B SP5 MYO3B SULT1B1 HAL MAP4K5 PRR22 POU2AF1 ADGRF3 ASB4 CORO2B LENG9 AXIN2 BATF2 TMT1A KIF16B TMEM106A LTB4R CADPS DNAH3 HEPH NCALD PNPLA4 FXN TLDC2 SLC9A3 ZBED3 RNASE6 CHRNB4 HOGA1 CLRN3 PHGR1 NPTX2 L2HGDH RNF32 CCL23 B3GNT8 HAS3 GAD1 NOTUM VWA2 ENTPD5 PTPRO SAV1 C1orf105 HMGN5 SLC39A5 ASB9 NEO1 CDHR1 GZMB FTCDNL1 ZFP36L1 PRRT1B CLCN5 MBLAC2 GZMH C3orf85 TBL1Y GJB1 NHLRC1 PRUNE2 MEP1A MOGAT3 SNORC ASCL2 RASSF10 HOXD4 TSPAN12 AUTS2 DDC CDH7 A1CF KCTD14 PTPRG SDHAF3 ISX KALRN SLC22A11 DTD2 IMPACT PNLIPRP2 GRM8 HKDC1 KCTD17 CCL24 NEURL2 TMEM150B EVX1 ABCC2 INPP5J LDAH DPEP1 YAE1 CRYM ARSL HNMT SLC26A1 RCN3 SLC7A8 SHH HMCN1 ARG2 SHROOM2 MYO1A CYP2C18 CPPED1 CCDC78 FABP1 LEF1 PTP4A3 PLPP6 DEPTOR ELAC1 CHST13 UPRT GGACT DMAC2L C2CD4A MPP1 OTULINL CHST5 GAL3ST2 FITM2 CTTNBP2 DEFA5 PLA2G4F ABCB1 DACH1 NPFFR1 RUBCNL PRR5L TINAG NR1I2 HYAL1 CDKL1 GLYCTK CA12 GUCA2A CYBB GTF2H2 LTB4R2 IL22RA1 SLC51B GAL3ST1 PRSS56 ZP2 CDHR2 PLA2G3 TM4SF20 ITGA1 MYOM3

Column: mmc6.xlsx-Table_S7-genes_brown_AUC_Oxaliplatin_SN38
Genes (416): TFAP2A CSRP2 MAP3K12 DSC3 MRAS KCNJ4 TTLL7 LBH STX2 SMARCA1 AKAP12 MUC5AC ART5 CHST6 TINCR TGFB1 SAMD4A HTRA1 CAP2 NMB ASPNAT GLI2 GUCA1B CR2 CNIH2 ISYNA1 TESK2 KIF3C UBTD1 CAV2 USP13 JCAD GALNT16 FXYD6 NMU ITGB2 PRRX2 MUC16 PRTFDC1 ZC2HC1A HPSE KRT86 ETS1 KCNH3 COL12A1 IL7R RAB31 EMB PRTG GRHL1 TIMP2 MXRA8 SLC2A12 PEG10 PTPRZ1 TRPV4 NXN FAM184A SAA1 MED12L SLC9A7 LARP6 LRRN1 DCBLD2 ICAM5 RYR1 BST1 JPH2 ZSWIM7 NR4A1 TMOD1 PER1 SLC22A31 TMCC2 PLOD2 GPRC5B SLC12A4 FOXO6 SLC37A2 ACP7 PALM ARL4D ALDH1A3 GUCY1A1 RAB3A CCN1 ICAM1 RIPPLY3 ACVR1C KCNJ11 CEP70 CAPS COL6A2 CHST2 EMP3 MILR1 KLC3 BAG2 HDAC9 BMP6 STIMATE-MUSTN1 ADAMTS7 GNA15 SERAC1 CATSPER1 FGFBP1 AOC3 PACSIN1 LATS2 KRT81 RBP7 KLHL14 HSPA1L GNB5 CCDC28B TRPS1 ADAM23 PKIA VGLL3 CD109 GPR173 BPIFB1 ACBD7 LYNX1 NYAP1 CDKL2 MICA KIF5C ADGRL2 FAM131A RND1 SALL4 MFGE8 BAHCC1 LYPD3 NYAP2 SYT11 PLEKHO1 SLC43A3 KANK3 GDPD5 NMNAT2 WNT7B ADGRE1 TEX14 COL1A1 AXL HVCN1 WNT10B GRIN1 ST3GAL4 CAVIN1 VAMP5 ANKDD1A VGLL1 CDKN2D FAM20C TNNT1 NRIP3 IKZF2 ADA TMEM158 KIAA1614 TWSG1 TM4SF1 CBARP IGFBP6 NR3C1 MLLT11 VAX2 TUBB6 CSPG4 CD207 INKA2 KATNAL1 A4GALT TTYH2 MAMLD1 PAX6 TLR2 CAV1 RBMS1 LMX1B EVA1B PDGFB EEF1A2 PLXND1 BDNF CYB5R2 RGMA ADM ANKRD1 APOBEC3B KRT16 CXCL8 SACK1A KHDC1 NUP210 COX6B2 TOP6BL HPCAL4 PANX2 ZNF726 BAIAP2 ZNF483 PROSER2 AIF1L ABHD8 B3GNT7 PYGO1 RAB12 IGDCC4 COL14A1 PLAAT5 PIK3CD SNCA LMCD1 TFPI HES1 DOCK10 PLCL2 KCNS3 OLFML2A PDGFA NACAD FSTL3 IGFBP3 CHSY3 SEMA7A MKRN2OS VEGFB GJA3 HEG1 IL12RB2 FBXL2 TENT5A CAVIN3 GSTM3 ROBO1 PALM2AKAP2 TP53INP2 UBE2E2 RAB7B FOXL2NB TBC1D1 FOXL2 P3H3 GFOD1 RND2 NRP2 MNS1 MMP7 TUB LY6D LGALS1 RTN4R DYSF TACSTD2 COL8A2 PSCA RAC3 HMGN3 MICB OSR2 STON1 LCAT MCAM DBP RARRES1 GNRH1 CMTM7 STOX2 VWA5B1 ZNF467 BOK RHCG APOBEC3A FADS3 CRIP1 RAI14 SEMA6B WDR54 HAPLN3 GPR176 PDP1 CLIC3 ARNT2 ITGA2B HCAR1 ARHGAP24 AQP5 EGFL7 ANGPT1 OXCT1 TENT5B SGCE CCDC80 TSPAN4 BCL6 CLIP4 UST ARHGEF25 KCNQ4 REEP2 PXDN LOXL4 FADS2 DPYSL5 DUSP8 PPM1J L1CAM EBF4 HES7 PHYHD1 FAM229B ALOX5 CHRM4 MRC2 PNMA6A P2RY1 IFNE PMAIP1 SLC25A21 ABCC4 MEIS1 PGM1 LURAP1 FNDC4 GPR63 FMNL1 FKBP1B HSPA4L SCRN1 GSN SIPA1 DMBX1 GAMT ADAMTSL4 PLAT CACNB4 CACNA2D1 HAP1 RAB40B LCA5 MAST1 RBPMS2 FSTL1 EHD2 GPSM1 TMEM200B CITED4 TPBG CRLF1 POPDC3 LAG3 CSF1 SYNGR3 FBN3 THEMIS2 TRIM7 ANKRD65 NOTCH3 CHRNE ZNF8 MAPK11 BRSK2 WIPF3 CTXN1 SLC60A1 ZMYND10 MAP2 GSDME CCDC88A MUC4 COL4A4 SLC1A3 SCARF2 CALHM2 LVRN RHEBL1 KRT13 MTX3 MEIS3 CPNE8 SEC61A2 MCUB RASSF6 SERPINA5 ZNF853 TWIST1 FBXO27 SLC26A9 SERPINH1 TSPAN2 DENND2C CASKIN1 KRT4 CCNG2 MYL9 HOXA4 RAB6B LRRC34 LIMCH1 MPP2 ZBTB8B CYBRD1 ALKAL2 ADGRB2 GNG7 STEAP4 ACOXL GNB3 SLC7A10 ANO5 MATN3 RGS9

Column: mmc7.xlsx-Table_S8-genes_darkgrey_AUC_Oxaliplatin_5FU
Genes (123): MAOA SGPP2 ZIC2 AGR3 TMC5 HRH1 SMPD3 FBLL1 MYO7B C5AR1 STING1 IL1B EIF4EBP3 BLNK SOCS1 NR5A2 ALDH1B1 SLC41A2 ARHGEF40 GNA14 SAMD5 CCND2 SLC10A5 TRHDE PLEKHG7 HPX FOXD1 GALNT4 HLF ANKRD24 ABCG5 ADTRP MUC3A RASGRF2 CKMT1A TG ACSM3 NOSTRIN GGT6 CXCL11 ST6GALNAC1 XK PIERCE2 PRSS33 TENM3 ARHGEF38 IL23R CHRM1 IQGAP2 CDC42EP5 SMIM5 TMCC3 GPRC5D RFLNA VIPR1 PHEX A2M VWA3B INVS PIGR GPHN TM4SF5 PIGA CLDN2 LGALS3 KLK14 CKMT1B SORCS1 CHIC1 CAMK1D TRIM73 ACADS DENND2A AKIRIN1 STX19 SYTL2 TTLL6 FUT3 GALNT8 PIP5K1B EPHA10 AADAC PAPSS2 ANXA13 NEU4 KAZN NDRG2 ZIC5 TMEM253 RCAN3 SEMG1 USP18 FUT6 PKD1L1 TOX2 PPP1R1B LRRC56 LMF1 SQOR FAM13A CD44 MS4A8 GPA33 IL1A TMEM92 TLN2 ERP44 TRIM74 ABCG2 PTPN13 NID2 CRYL1 BMERB1 IFITM3 PLS3 FSCN2 ACVRL1 TMEM51 NDRG1 SIAE MALRD1 ATP10B TMC7

Column: mmc8.xlsx-Table_S9-genes_darkturquoise_AUC_Oxaliplatin_5FU
Genes (118): ALPI ARHGDIG PAG1 MOGAT2 MGST1 NXPE2 PKLR IRF8 SLC23A1 SELENBP1 UGT1A1 SLC26A3 GDF10 FGL2 THSD4 AKR1B10 KCNJ8 UGT1A10 ADAMTSL1 DNAAF11 PBLD AKR1C3 SMPDL3B PDE11A NXPE1 CA2 MS4A12 CECR2 AKR1C4 USP2 TBX3 SAMD11 ABCC6 UGT1A8 EXOC3L4 RARB HHLA2 GDPD1 MYLK AOX1 ATOH8 MROH2A SLC25A34 CWH43 B3GALT1 BIN2 FABP2 FCAMR XPNPEP2 AKR7L ECEL1 COL5A3 UGT1A4 CAPN13 RNF152 KIT CHP2 TMEM82 EDN3 CLCN1 UGT1A3 HSD11B2 EHHADH NXPE4 FGFR3 SPMIP4 UGT1A6 FBXO36 CLMP GPT TMIGD1 SLC39A4 SHD AXDND1 NHERF4 PCK1 OLFML3 PDIA2 CHN2 SMPDL3A TMEM37 GPD1 SLC39A2 AK7 SULT1C4 AKR1B15 UGT1A5 SPTLC3 CEBPA PRSS35 FZD7 MOB3B PARM1 SMIM32 KIAA0319 PPP1R3G GDPD2 TNMD SEMA6D UGT1A9 AKR1C2 ZNF575 CA1 OVOL2 SI ULK4 C17orf113 ACR TM6SF2 CEACAM7 PAQR5 UGT1A7 AKR7A3 AKR1C1 MEP1B CDX2 TIPE3 COXFA4L3
